Paper: PMC6788685
Gene lists read by software from the paper's tables and supplementary files (Rummagene). Names were converted to human gene symbols, whatever the organism studied; row order is not kept.

Column: pmed.1002931.s006.xlsx-Suppl_Table_2_Udall_final_140-Unnamed_2
Caption: the additional criterion of associating with disease state with an FDR-corrected p-value < 0.05 (**S2 Table**)  Candidate PD biomarkers from Discovery Cohort analysis (140 proteins).Proteins that differentiated PD and NC individuals (p < 0.005) were identified by applying a multivariate linear regression model to the Discovery Cohort data (96 PD and 45 NC). Protein names, ENTREZ symbols, p-value from regression model (differentiating PD versus NC status, adjusted for age at plasma sampling, sex, and LEDD), and direction of change in PD compared to NC are shown. p-Value from regression model differentiating PD and NC group adjusted for age at plasma collection, sex, and the LEDD. FDR = Benjamini-Hochberg adjusted p-value, 968 tests. FDR, false discovery rate; LEDD, levodopa equivalent daily dose; NC, neurologically normal control; PD, Parkinson’s disease.(XLSX)  Click here for additional data file
Genes (130): TGFB1, ACY1, MDH1, MDM2, PRKCB, EIF5A, PA2G4, SBDS, FER, IL12RB1, C7, PPIA, FYN, PDPK1, GP6, PPID, XPNPEP1, RAC1, SHC1, IDE, CAT, AREG, LGALS3, STIP1, MBD4, BTK, SYNCRIP, PPA1, LYN, METAP1, UBE2I, SNX4, CD48, OMD, BCAN, PPIE, MFRP, TPI1, FGF7, GAPDH, ERBB3, EPB41, PDE5A, PSPN, PDXP, PRKCA, MMP10, CFL1, PIGR, PCNA, PAFAH1B2, ING1, MAPK3, MFGE8, ESD, PRDX1, ADCYAP1, AK1, JAM3, IL3RA, LTA4H, GDF2, SERPINE2, CRK, VTA1, EIF5, MAPKAPK2, DUSP3, RAN, GSTP1, GRK2, SKP1, EEF1B2, GDI2, METAP2, PEBP1, MAPK13, SRC, NSFL1C, NAPA, NME2, DMP1, CCL13, CA1, PRKCI, RPS7, AIP, CPNE1, IBSP, CLIC1, UBE2N, GDF9, PGD, SGTA, IFNG, TPT1, GHR, FLT3, PTH, FGF16, MAPK1, SPHK1, LDHB, RPS27A, MIF, STK17B, H2AZ1, PKM, BDNF, MAPT, S100A9, ULBP3, LAYN, UFM1, UFC1, DHH, ACE2, IFNGR1, KPNB1, PRDX6, CASP3, IL34, C1R, IL2RG, PLG, PLA2G2E, TKT, PTPN11, AKR7A2, CSK

Column: pmed.1002931.s008.docx-0-1
Caption: Discovery FDR-corrected p = 3.49 × 10−4, Replication FDR-corrected p = 2.97 × 10−3, **S4 Table**  Multiple regression FDR-adjusted p-values for top 10 proteins in Discovery and Replication Cohort.Top 10 plasma biomarker candidates (ranked by Stability Selection) that differentiated PD participants versus NC participants in the Discovery Cohort; four replicate associations in the Replication Cohort. Here, we report p-values from multiple linear regression model differentiating PD versus NC status, adjusted for age at plasma sampling, sex, and LEDD in Discovery Cohort. In the Replication Cohort, the effect of treatment group (PD versus NC) was adjusted for age at plasma sampling, sex, clinical site, and batch effect. Adjustment for the FDR was performed using the Benjamini-Hochberg method. FDR, false discovery rate; LEDD, levodopa equivalent daily dose; NC, neurologically normal control; PD, Parkinson’s disease.(DOCX)  Click here for additional data file
Genes (10): BDNF, SRC, IFNGR1, IBSP, OMD, MAPT, ACY1, RAN, C1R, GHR
